Paper: PMC10571744
Gene lists read by software from the paper's tables and supplementary files (Rummagene). Names were converted to human gene symbols, whatever the organism studied; row order is not kept.

Column: cancers-15-04819.nxml--Gene
Caption: observed that certain groups of patients had a higher mutation frequency in specific genes (**Table 4**)  Frequency of mutations according to patients’ characteristicsJUNMAPK3MLH1MSH6TCF7L1DCCKRASTGFBR2TGFBR1BADRACAKT, AKT2, AKT3, APC, APPL1, AXIN1, AXIN2, BIRC5, DCC, GSK3B, KRAS, MAPK1, MAPK8, MAPK9, MAPK10, MLH1, MSH6, PIK3CA, PIK3R1, PIK3R2, PIK3R3, PIK3R5, RAF1, RALGD5, SMAD2, SMAD3, TCF7L2, TGFB1, TGFB2ARAF, MAPK10CASP3TCF7TGFB3
Genes (62): AKT1, AKT2, AKT3, APC, APC2, APPL1, ARAF, AXIN1, AXIN2, BAD, BAX, BCL2, BIRC5, BRAF, CASP3, CASP9, CCND1, CTNNB1, CYCS, DCC, FOS, GSK3B, JUN, KRAS, LEF1, MAP2K1, MAPK1, MAPK10, MAPK3, MAPK8, MAPK9, MLH1, MSH2, MSH3, MSH6, MYC, PIK3CA, PIK3CB, PIK3CD, PIK3CG, PIK3R1, PIK3R2, PIK3R3, PIK3R5, RAC1, RAC2, RAC3, RAF1, RALGDS, RHOA, SMAD2, SMAD3, SMAD4, TCF7, TCF7L1, TCF7L2, TGFB1, TGFB2, TGFB3, TGFBR1, TGFBR2, TP53

Column: cancers-15-04819.nxml--Feature
Genes (9): AKT1, APC2, ARAF, BAD, MAPK10, RAC3, RHOA, TGFB2, TGFB3
